Paper: PMC8886842
Source: Rummagene, which extracts columns of genes from supplementary tables. Genes are given as human symbols even where the study used another organism, and not in the table's order.

Column: 12958_2022_916_MOESM3_ESM.xlsx-Sheet1-Unnamed_8
Caption: as mentioned in method section, and relevant or meaning mutations were remained (Supplementary Table **2**)  Additional file 3
Genes (10): ATXN3 CRYBG3 CUBN FLII HHIPL2 PTPRQ SPAG6 TELO2 WDR89 ZC3H4
